Paper: PMC11986850
Source: Rummagene, which extracts columns of genes from supplementary tables. Genes are given as human symbols even where the study used another organism, and not in the table's order.

Column: Table1.xlsx-Table_E3-Gene_ID
Genes (556): ISG15, RPL36, IL17RC, DCLRE1B, CTSC, POLD2, FOXP3, LYZ, C8B, RPS28, TMC6, RUNX1, SEMA3E, SLC35C1, DNMT3B, LCP2, RFXAP, CHUK, NPM1, PRKDC, IRAK1, SNX10, MYSM1, MECOM, CYBA, TNFRSF13B, RFXANK, IL10, VPS13B, MCM10, C1QA, NCF4, CD27, CDC42, HPS6, LCK, TLR7, CASP10, IKBKG, SRP54, SAMD9L, RPL18, IL10RA, G6PD, MAP1LC3B2, TTC7A, RPS10, FANCL, C4B, LYST, RAD51, ATP7B, PRF1, APOC2, STN1, PGM3, GINS1, AP3B1, IFNAR1, CFB, NLRP1, C6, RPL15, SAMD9, TNFSF12, UNC13D, KRAS, XRCC2, MPL, LAMTOR2, TNFRSF13C, FGF23, TAPBP, SASH3, CYBB, AICDA, ARPC1B, IRF3, TAP2, VPS45, REL, NCF1, TBX21, SLC29A3, TRAF3IP2, STING1, TNFSF13, ETV6, HAVCR2, AIRE, BLM, JAGN1, CD3E, FANCF, CD3D, CSF2RA, NCF2, EPG5, PTEN, CEBPA, TCN2, PIK3CG, ITK, UBA1, RPL5, C1S, FERMT3, NHEJ1, RPS29, IL1RN, POLD1, BCL10, CFI, C2orf69, FANCM, RPS7, IVNS1ABP, RORC, THBD, PEPD, TNFSF11, RPL26, C3, AP3D1, RNASEH2B, RAB27A, SERPING1, SH3PXD2B, F12, STXBP3, ORAI1, EGFR, RPS24, C1R, FANCD2, ATP6AP1, FASLG, RANBP2, NFKBIA, NSDHL, MASP2, SP110, SH3KBP1, RC3H1, C8A, CD40LG, STX11, MYO5B, RPL11, IL18BP, ECM1, KIT, JAK1, FADD, RNASEH2C, IL12RB2, FOXI3, NFE2L2, FBLN5, MOGS, ITCH, NPC1, TGFB1, PSMG2, MBL2, RAD21, JAK3, EFEMP2, CD59, NRAS, C9, HCK, RHOH, FANCG, POLE2, CTPS1, OSMR, OSTM1, MSN, LRBA, NBAS, NLRC4, RPA1, CD46, TERT, ATAD3A, FCGR3A, RIPK1, C7, RPSA, FANCB, RPL23, RPS26, APOC3, RFWD3, GFI1, CYBC1, IKZF1, UBE2T, ELN, AGR2, ERCC4, TBK1, C4A, NBN, TMC8, MEFV, RPL31, ITPKB, SLC9A3, CD70, CARD14, PTPN11, CTLA4, G6PC3, ERBIN, IL36RN, SH2D1A, CARMIL2, PAX5, FMO3, ADAM17, CSF3R, FCGR3B, ATP6V0A2, ICOSLG, HELLS, CIB1, CHD7, CCBE1, GJB4, ABCC6, PLCG2, CARD9, TRIM22, FCHO1, OAS2, NOS2, SMARCAL1, SKIC2, DEF6, TRAF3, ANTXR2, KDM6A, IFNGR1, FLG, IRF7, TP53, ANKRD26, CFP, CDCA7, STXBP2, IKZF3, LTV1, NHP2, PLEKHM1, TCF3, MTHFD1, PI4KA, GIMAP5, IFIH1, FLT4, SBDS, NLRP3, CD79A, GATA2, CARD11, PSMB8, RAD51C, PTPN2, NOD2, MAD2L2, STAT6, NCSTN, PLG, EXTL3, GGCX, FAS, MBD4, CD4, IL2RA, RBCK1, TTR, PSMA3, GJA1, IL2RG, WRAP53, FERMT1, TNFRSF1A, RAG1, DNAJC21, PSENEN, SH2B3, USP18, STAT1, SGPL1, DOCK2, WAS, C8G, C1QB, CRACR2A, IL21, POLE, IKBKB, CXCR2, IRF9, IL6ST, FANCC, KMT2A, STK4, MASTL, ITGB2, POMP, RASGRP1, TREX1, C2, KMT2D, POU2AF1, RELA, LSM11, ADAMTS13, BACH2, TOP2B, CD8A, SLC39A4, SAMHD1, TAFAZZIN, TIRAP, SRP72, RFX5, APOA2, LPIN2, MPO, TBX1, IL12B, IL7R, ALPI, STAT5B, UNC93B1, WIPF1, NAF1, CORO1A, FANCA, RAP1B, RHOG, THPO, SLC46A1, ERCC6L2, ADA2, IL23R, TSR2, ADAMTS2, MALT1, FPR1, ACP5, WDR1, FNIP1, DKC1, FANCE, ACKR1, LIG1, GBA1, SYK, POLR3C, SKIC3, LAT, IL21R, SPI1, ZBTB24, COPA, RPS19, CR2, CD79B, RPS17, NFAT5, TPP2, RAG2, CD81, FGA, ZNFX1, IL6R, DNASE2, AK2, NSMCE3, STAT3, SEC61A1, PSMB4, IPO8, MAPK8, PRKCD, CXCR4, CD19, GATA1, IL17F, CASP8, ADAR, CD28, STIM1, CD40, COL7A1, TICAM1, ZNF341, POLR3F, HAX1, TYK2, AP1S3, TGFBR2, CLCN7, ATM, IRF8, FCN3, MYD88, BTK, CD247, USB1, SLC7A7, TCIRG1, PSMB10, RPS20, ADA, KRT1, IKZF2, SMARCD2, CSF2RB, RNASEH2A, KCNA5, RNF168, KRT10, DNASE1L3, TLR3, PARN, POLA1, MS4A1, HPS1, DCLRE1C, GJB3, C1QC, SLC39A7, CSTA, OAS1, TNFRSF9, PSMB9, IFNG, PSTPIP1, CFH, DDX41, ELANE, BLNK, MPEG1, LIG4, TET2, GALNT3, MAN2B2, SLCO2A1, ZAP70, PDCD1, DBR1, CIITA, IL2RB, HTRA2, CBL, PRIM1, CTNNBL1, CEBPE, HPS4, CD3G, MVK, DIAPH1, PAX1, IL17RA, SLX4, SLC37A4, IFNGR2, RPL9, TGFBR1, TNFAIP3, RELB, UNG, TFRC, SOCS1, IL10RB, RNASEL, XIAP, RPS27, FDPS, BCL11B, MRTFA, TNFRSF4, TAP1, PIK3CD, TRNT1, SPPL2A, RPS27A, FOXN1, CLPB, FAT4, FOXC2, RNF31, IGLL1, CFD, C5, CTC1, IRF4, GSN, ACD, EFL1, APOL1, SPINK5, ICOS, FAAP24, CFTR, B2M, MCM4, ANGPT1, RTEL1, LYN, IL12RB1, ELF4, IFNAR2, RPL27, APOA1, PNP, SH3BP2, MAP3K14, OTULIN, RECQL4, PIK3R1, POLR3A, PTPRC, AGPAT2, IRF2BP2, TNFRSF11A, NF1, NFKB2, MVD, BLOC1S6, NCKAP1L, INO80, COPG1, RPS15, RPL35A, DOCK8, TLR8, NOP10, MAGT1, GUCY2C, ATG4A, ARHGEF1, ATP7A, STAT2, NLRP12, RAC2, CD55, FANCI, IRAK4, NFKB1

Column: Table1.xlsx-Table_E3-Symbol
Genes (553): SPINK5, NRAS, WDR1, FANCM, FGA, PRKCD, ADAR, BCL11B, BTK, CD79B, DCLRE1B, ITK, ARPC1B, PLCG2, TERT, RAD21, FNIP1, TNFRSF11A, XIAP, ERBIN, DCLRE1C, NHEJ1, ELANE, ATP7A, NLRC4, IL1RN, MVK, IRF4, TNFRSF13C, SH3PXD2B, RPS24, POLR3C, STAT3, NFKBIA, POMP, ERCC4, CD81, IL10, C1QB, NFKB2, IFNGR1, CTLA4, MOGS, ABCC6, STK4, MYSM1, RAD51C, C1S, SBDS, IL10RA, IVNS1ABP, FOXC2, PI4KA, POLD1, STIM1, IRAK4, ETV6, FANCA, FCHO1, CD79A, IKZF3, SAMD9, FANCE, PSMB4, SLC39A7, HPS4, TBK1, RFWD3, TNFSF12, RNF31, RPL27, CXCR4, DNMT3B, MAP3K14, GINS1, NOP10, CDC42, FCGR3B, NOD2, MAGT1, FGF23, C5, TNFSF13, CD3E, PEPD, TIRAP, PSMB9, SYK, APOA1, ATM, NCF1, IRF8, CFI, TRIM22, CD27, NCF4, TFRC, SASH3, LAT, SMARCAL1, COL7A1, FLG, ADAMTS2, PDCD1, PSTPIP1, CFH, TMC8, RPL36, HPS1, ADAM17, FOXN1, EGFR, MPEG1, CD40LG, RAG2, TRAF3, LYN, TSR2, NLRP3, LIG1, ZNF341, FANCB, EXTL3, IL21, G6PD, NAF1, CORO1A, POLA1, ITPKB, NFKB1, IL6ST, WAS, TRAF3IP2, RPS20, CD3G, TCF3, IL17RC, CHD7, IFNG, TCIRG1, RPS10, OSMR, PTPN11, PRIM1, APOA2, NSMCE3, SRP72, STING1, PSMG2, RPL9, MEFV, STX11, CD19, SLC29A3, DBR1, BLOC1S6, AGPAT2, GIMAP5, THPO, IL12RB2, RELB, C1QC, TOP2B, FAT4, C2orf69, ZAP70, FOXI3, MAN2B2, TLR7, GATA1, KIT, RPS15, DNAJC21, STAT1, FAS, AP3B1, GJA1, TNFRSF13B, ACKR1, C6, AICDA, RNASEL, IFNGR2, BLM, LIG4, CXCR2, TNFRSF9, C8B, PNP, HAVCR2, RAP1B, C7, IL2RB, UBE2T, CD59, ORAI1, RNASEH2C, NBN, RORC, IL12B, MBL2, KRT10, ICOSLG, AP1S3, TGFB1, UNG, KCNA5, HCK, OAS2, KRAS, SH3KBP1, SLC35C1, MVD, GJB3, RANBP2, CD40, IRAK1, RPS27, IL18BP, MCM4, TBX1, DIAPH1, MTHFD1, GBA1, KRT1, RASGRP1, PLEKHM1, SLX4, KMT2D, STXBP3, ATP6V0A2, RPL18, PGM3, RHOH, LYST, JAGN1, RPS26, C9, SH3BP2, FDPS, IL2RG, FCN3, SPPL2A, RPA1, IL7R, ANGPT1, REL, NHP2, FMO3, EPG5, LCP2, FANCF, NCSTN, STAT2, PTEN, RPL26, ZNFX1, TTR, C8A, SAMD9L, CYBA, C3, TREX1, TTC7A, PAX5, ITCH, RPS17, MALT1, POLR3F, NLRP12, CD46, PTPRC, CFTR, C4B, SOCS1, RAC2, ADA, RHOG, OTULIN, RUNX1, WRAP53, RPS29, FANCD2, RNF168, IPO8, CSF3R, MPL, GFI1, MASP2, LYZ, SKIC3, CIB1, TLR8, NFE2L2, IL23R, SMARCD2, POLD2, FLT4, ISG15, EFEMP2, RAD51, RAB27A, CASP8, USB1, CD4, CTPS1, PSMA3, CARD14, DNASE1L3, CHUK, VPS13B, PSMB8, ANTXR2, C1R, IRF7, XRCC2, RFXANK, AP3D1, RTEL1, CD247, AK2, RELA, FADD, IRF2BP2, TGFBR1, TPP2, FASLG, JAK1, CEBPE, DOCK8, C4A, POU2AF1, IL17F, CD55, RPL11, TLR3, DDX41, SLC7A7, SP110, STAT5B, LAMTOR2, IRF9, FERMT3, TNFRSF1A, ELF4, MECOM, GALNT3, RPS7, RIPK1, SLC9A3, IRF3, F12, MASTL, GATA2, IL17RA, PRF1, CD28, FERMT1, NFAT5, POLR3A, FOXP3, RPL23, MCM10, PAX1, TET2, PARN, COPA, RECQL4, CSF2RB, SKIC2, LRBA, IL6R, MYD88, MAD2L2, PSMB10, AIRE, TNFRSF4, CSF2RA, ADAMTS13, CLPB, FANCC, HTRA2, ALPI, MYO5B, MAP1LC3B2, IL12RB1, CD70, DNASE2, CYBC1, SH2B3, MS4A1, C1QA, HELLS, RFX5, LTV1, BCL10, CFP, IKZF2, SEC61A1, DOCK2, TAP2, RPL15, HAX1, TP53, RC3H1, RPSA, MBD4, RAG1, EFL1, ATP7B, TCN2, KDM6A, NPC1, G6PC3, ATAD3A, BLNK, IL21R, IKBKB, MSN, STAT6, PIK3R1, FANCL, SH2D1A, SEMA3E, NCKAP1L, RPL31, CLCN7, SLCO2A1, TNFAIP3, ELN, FAAP24, ZBTB24, CFD, NLRP1, CD3D, ECM1, OSTM1, NF1, RPS27A, CEBPA, APOC2, MAPK8, FPR1, ACD, NSDHL, APOL1, B2M, C8G, PTPN2, IFNAR2, PLG, VPS45, IFNAR1, WIPF1, RBCK1, PRKDC, IL10RB, TAPBP, GUCY2C, DKC1, ERCC6L2, C2, FCGR3A, PIK3CD, AGR2, SNX10, GJB4, COPG1, DEF6, CSTA, ADA2, RPL5, PSENEN, IL2RA, RNASEH2B, CARD11, CASP10, RPL35A, FANCG, JAK3, NCOR2, APOC3, CCBE1, STXBP2, NPM1, SPI1, LCK, POLE, CBL, FBLN5, ITGB2, CIITA, CTC1, RNASEH2A, CYBB, MPO, ICOS, POLE2, SAMHD1, LPIN2, IKBKG, TMC6, INO80, CRACR2A, GSN, FANCI, SGPL1, CARMIL2, ANKRD26, RPS28, MRTFA, THBD, UNC13D, ATG4A, HPS6, TAP1, IFIH1, TNFSF11, SRP54, IGLL1, SLC46A1, USP18, KMT2A, IKZF1, TICAM1, NCF2, ARHGEF1, UNC93B1, ACP5, GGCX, ATP6AP1, TGFBR2, CDCA7, RFXAP, NOS2, SERPING1, CFB, CTNNBL1, SLC39A4, CD8A, PIK3CG, NBAS, CARD9, IL36RN, SLC37A4, CTSC, TBX21, TYK2, TRNT1, BACH2, CR2, RPS19, UBA1
